Source: Rummagene, which extracts columns of genes from supplementary tables. Genes are given as human symbols even where the study used another organism, and not in the table's order.

Genes (2143): A2M, AATF, ABCA4, ABCB4, ABCB7, ABCC1, ABCC9, ABL1, ACE, ACE2, ACER3, ACKR3, ACO1, ACOX1, ACP1, ACSL4, ACTA2, ACTN4, ACVR1, ACVR1C, ACVR2A, ACVR2B, ACVRL1, ADA, ADAM10, ADAM12, ADAM17, ADAMTS12, ADAMTS7, ADAR, ADCY2, ADCYAP1, ADCYAP1R1, ADGRF5, ADIPOQ, ADM, ADORA2B, ADRA1A, ADRA1B, ADRA1D, ADRB3, AFAP1, AFAP1L2, AFP, AGER, AGO2, AGR2, AGRP, AGT, AGTR1, AHCTF1, AHCY, AHNAK, AHR, AHSG, AIMP1, AIRE, AK4, AKAP12, AKR1B1, AKT1, AKT2, ALB, ALDH1A2, ALDOA, ALG2, ALKBH1, ALKBH7, ALOX12, ALOX15, ALS2, AMBP, AMBRA1, AMER1, AMH, AMHR2, AMOT, AMOTL1, AMOTL2, ANG, ANGPT1, ANGPT2, ANKH, ANKS1A, ANKS6, ANLN, ANPEP, ANTXR2, ANXA1, ANXA2, ANXA4, ANXA5, APBB1, APC, APC2, APEX1, APLN, APOA1, APOE, APOL1, APOM, APP, AQP1, AQP5, AR, ARAF, AREG, ARF6, ARHGAP1, ARHGAP25, ARHGAP31, ARHGAP4, ARHGAP5, ARHGDIA, ARHGEF1, ARHGEF17, ARHGEF25, ARHGEF28, ARID1A, ARMC10, ARNT, ARRB1, ARRB2, ASB9, ASCC1, ASCL2, ATAD3A, ATE1, ATF1, ATF2, ATF3, ATF4, ATF5, ATF6, ATF7, ATF7IP, ATG4B, ATG5, ATG7, ATM, ATP2B2, ATP5F1A, ATXN3, AXIN1, AZGP1, B4GALNT1, BACH1, BACH2, BAG1, BAG3, BAK1, BANF1, BANP, BAP1, BATF2, BAX, BAZ1A, BCAR1, BCAR3, BCL10, BCL2, BCL2L1, BCL3, BCL6, BCLAF1, BCOR, BDKRB1, BDKRB2, BDNF, BGN, BHLHE40, BICC1, BIRC2, BIRC3, BIRC5, BLACAT1, BLVRA, BMAL1, BMI1, BMP10, BMP2, BMP4, BMP6, BMP7, BMPR1A, BMPR1B, BMPR2, BMX, BNIP3, BORCS8-MEF2B, BPI, BPIFA1, BRAF, BRCA1, BRD2, BRD4, BRD7, BSG, BTC, BTG2, BTG3, BTK, BTNL2, BTRC, BUB3, C1QA, C1QBP, C1QL1, C1QTNF1, C3, C3AR1, C5, C5AR1, C5AR2, C6, C7, C9, CA9, CABLES1, CACYBP, CALCA, CALCB, CALCOCO1, CALCR, CALR, CAMK2B, CAMK2G, CAMK4, CAMKK2, CAMP, CAPN3, CARD14, CARD9, CARM1, CASP8, CASR, CAT, CAV1, CAV3, CAVIN1, CBL, CBX2, CBX5, CBX7, CBX8, CCAR1, CCDC22, CCDC62, CCDC88C, CCHCR1, CCK, CCKAR, CCL11, CCL15, CCL2, CCL22, CCL3, CCL5, CCL7, CCN1, CCN2, CCN3, CCN4, CCN5, CCND1, CCNDBP1, CCNE1, CCNI, CCNK, CCNT1, CCNT2, CCR2, CCR4, CCR5, CCT5, CD14, CD160, CD163, CD2, CD200R1, CD24, CD244, CD28, CD300C, CD36, CD38, CD40, CD40LG, CD44, CD69, CD74, CDC37, CDC42, CDC73, CDCA2, CDCP1, CDH1, CDH13, CDH2, CDH5, CDK1, CDK19, CDK2, CDK20, CDK5, CDK5R1, CDK6, CDK7, CDK8, CDK9, CDKL2, CDKN1A, CDKN1B, CDKN2A, CDKN2C, CDON, CDT1, CDX1, CDX2, CEACAM1, CEBPA, CEBPB, CEBPD, CEBPE, CEBPG, CELA2A, CELF1, CERK, CERS2, CERS3, CERS5, CERS6, CERT1, CFB, CFD, CFI, CFL1, CFLAR, CGA, CGAS, CGGBP1, CHADL, CHD1, CHD4, CHI3L1, CHRM1, CHRM2, CHRM3, CHRNA3, CHRNA7, CHUK, CIC, CIITA, CINP, CIP2A, CIRBP, CITED2, CITED4, CKAP4, CLCA2, CLCN5, CLDN2, CLDN6, CLDN7, CLEC10A, CLEC11A, CLEC4E, CLEC4G, CLEC7A, CLK1, CLK4, CLTC, CLU, CNOT6, CNOT6L, CNOT7, CNR2, CNTF, COL17A1, COL18A1, COL1A1, COL3A1, COL5A1, COL9A1, COMMD1, COMMD3-BMI1, COP1, COPA, COPS5, COPS8, COX6A2, CPE, CPEB2, CREB1, CREBBP, CREM, CRH, CRP, CRTAP, CSF1, CSF1R, CSF2, CSF2RA, CSF3, CSNK1A1, CSNK2A1, CSNK2B, CSRP3, CTBP1, CTBP2, CTDNEP1, CTDSPL2, CTH, CTNNAL1, CTNNB1, CTNNBIP1, CTNND1, CTR9, CTSB, CTSG, CTSS, CUL3, CUL4B, CUL9, CUX1, CX3CL1, CX3CR1, CXADR, CXCL12, CXCL16, CXCL2, CXCL3, CXCL8, CXCR1, CXCR2, CXCR4, CXXC1, CXXC4, CYBA, CYBB, CYP19A1, CYP1A1, CYP2J2, CYP4A11, CYRIA, CYSLTR1, CYSLTR2, DAB2, DAB2IP, DACH1, DAP3, DAPK3, DBH, DBT, DCAF1, DCN, DDB1, DDB2, DDIT3, DDR2, DDX17, DDX24, DDX3X, DDX5, DEK, DELE1, DEPTOR, DES, DGCR8, DGKA, DGKE, DGKZ, DHX8, DIABLO, DIAPH1, DICER1, DIO2, DIRAS3, DIS3L2, DKK1, DLC1, DLX3, DMD, DMTF1, DNAH5, DNAJB4, DNAJB6, DNAJC24, DNASE1L3, DNASE2, DNMT3A, DOCK1, DOT1L, DPH1, DPH2, DPP3, DPP4, DPY30, DPYSL2, DRAP1, DRD1, DRD2, DSC2, DSCAM, DST, DTX1, DUOX1, DUSP1, DUSP5, DUX4, DYNLL1, DYRK1B, DYSF, E2F1, E2F3, EAPP, EBF4, EBI3, ECE1, ECM1, ECSIT, ECT2, EDN1, EDN3, EDNRA, EDNRB, EFNA1, EFNA2, EFNA3, EFNA4, EFNA5, EGF, EGFL7, EGFR, EGLN1, EGLN2, EGLN3, EGR1, EGR2, EHD1, EHF, EHMT1, EID2, EIF2A, EIF2AK2, EIF2AK3, EIF2B1, EIF2S1, EIF3E, EIF4A1, EIF4B, EIF4E, EIF4EBP1, EIF4EBP2, EIF4G2, EIF4H, ELAC2, ELANE, ELAVL1, ELF3, ELF4, ELF5, ELK1, ELK3, ELK4, ELL, ENC1, ENG, ENTPD1, EP300, EPAS1, EPB42, EPCAM, EPGN, EPHB1, EPHX2, EPO, ERBB2, ERBB3, ERBB4, ERBIN, ERG, ERH, ERN1, ERN2, ERO1A, ERVW-1, ESR1, ESR2, ESRP1, ETS1, ETS2, ETV4, ETV5, EVX2, EXOC3L1, EXT1, EZH2, F10, F2, F2R, F2RL1, F2RL3, F3, F7, FA2H, FABP5, FADD, FAIM, FAM177A1, FAM3B, FANCA, FANCC, FANCD2, FANCE, FANCF, FANCL, FANK1, FARP2, FAS, FASLG, FASN, FAT1, FBXL12, FBXL5, FBXO25, FBXO31, FBXO32, FBXO4, FBXO42, FBXW7, FCGR1A, FCGR2A, FCHSD2, FCN1, FERD3L, FERMT2, FEV, FFAR4, FGB, FGF1, FGF10, FGF14, FGF19, FGF2, FGF3, FGF4, FGF7, FGF8, FGFR1, FGFR3, FGFR4, FH, FHL2, FKBP1A, FKBP5, FKBP8, FKBPL, FLCN, FLI1, FLII, FLOT1, FLT1, FLT3LG, FN1, FOLR1, FOS, FOSB, FOSL1, FOSL2, FOXA1, FOXA2, FOXC1, FOXC2, FOXD3, FOXF1, FOXF2, FOXG1, FOXH1, FOXJ1, FOXL1, FOXL2, FOXM1, FOXO1, FOXO3, FOXO4, FOXP2, FRAT1, FRAT2, FRMD6, FSHR, FTL, FTO, FUS, FXYD1, FZD4, FZD7, FZD8, G6PC3, GAB2, GABARAP, GABARAPL1, GABARAPL2, GABRG2, GAD1, GADD45A, GADD45G, GADD45GIP1, GALNT3, GALNT6, GALR2, GAPDH, GAS2L3, GAST, GATA2, GATA3, GATA4, GATA6, GCLC, GCLM, GDF11, GDF15, GDF2, GDF9, GDNF, GFI1, GH1, GH2, GHRHR, GHRL, GIP, GJA1, GJD2, GKN1, GLI1, GLI2, GLI3, GLIS1, GLIS2, GLRX, GLS, GMNC, GMNN, GNA12, GNA13, GNA14, GNA15, GNAQ, GNAS, GNB1, GNB2, GNL1, GNL3, GNRH1, GNRH2, GPBAR1, GPC2, GPD1L, GPER1, GPHA2, GPHB5, GPI, GPR32, GPR4, GPRC5A, GPS1, GPS2, GPX1, GPX8, GRAP, GRB10, GRB2, GRK2, GRM5, GRN, GRP, GSK3B, GSKIP, GSN, GSTM1, GSTO1, GSTZ1, GTF2I, GTPBP4, GUCA2B, GUSB, H1-2, HABP2, HACE1, HAND2, HASPIN, HAVCR1, HAVCR2, HBB, HBEGF, HBP1, HCAR1, HCRT, HDAC1, HDAC2, HDAC3, HDAC4, HDAC5, HDAC6, HDAC7, HDAC9, HEPH, HES7, HEXIM1, HFE, HGF, HIC1, HIF1A, HIF1AN, HIF3A, HIPK1, HIPK2, HIVEP3, HJV, HLX, HMGA1, HMGB1, HMGB2, HMGCR, HMGN1, HMGXB4, HMOX1, HNF1B, HNF4A, HNRNPA2B1, HNRNPD, HNRNPK, HNRNPM, HNRNPU, HOMER3, HOXA10, HOXA13, HOXA2, HOXA4, HOXA5, HOXA9, HOXB13, HOXB7, HOXB9, HOXD10, HOXD3, HPGD, HPSE, HRAS, HRH3, HSD11B1, HSF1, HSPA5, HSPA9, HSPB1, HSPB2, HSPB3, HSPB6, HSPB8, HSPD1, HSPG2, HTT, HUWE1, HYDIN, ICAM1, ID1, ID2, ID3, ID4, IDH1, IDH2, IFI16, IFIH1, IFNA10, IFNA16, IFNA2, IFNA21, IFNA5, IFNA6, IFNA7, IFNA8, IFNAR1, IFNAR2, IFNB1, IFNG, IFNGR1, IFNL1, IFNLR1, IGBP1, IGF1, IGF1R, IGF2, IGF2BP1, IGFBP1, IGFBP7, IHH, IKBIP, IKBKB, IKBKE, IKBKG, IKZF1, IKZF3, IL10, IL10RA, IL10RB, IL11, IL11RA, IL12B, IL13, IL15, IL17A, IL17C, IL17F, IL17RA, IL17RD, IL18, IL1A, IL1B, IL1R1, IL1R2, IL1RAP, IL1RN, IL2, IL20RA, IL21, IL22, IL22RA1, IL22RA2, IL24, IL26, IL27, IL3, IL32, IL33, IL36A, IL36B, IL36G, IL36R, IL37, IL4, IL4I1, IL5, IL6, IL6R, IL7, IL9, ILF3, ILK, ILKAP, IMPACT, ING1, ING3, ING5, INHA, INS, INSIG1, INSL3, INSR, INTS11, IPMK, IQGAP1, IQGAP2, IRAK2, IRAK3, IRAK4, IREB2, IRF1, IRF2, IRF3, IRF4, IRF5, IRF6, IRF7, IRF8, IRF9, IRGM, IRS1, IRX5, ISCU, ISLR, ITCH, ITGA3, ITGA5, ITGA7, ITGAV, ITGB1, ITGB2, ITGB3, ITGB8, ITK, ITSN2, JADE1, JAG1, JAG2, JAK1, JAK2, JMJD1C, JMJD6, JUN, JUNB, JUND, JUP, KALRN, KAT2A, KAT2B, KAT5, KAT6A, KCNIP3, KCNJ10, KCNJ12, KCTD10, KDM1A, KDM2B, KDM3A, KDM4D, KDM5B, KDM8, KDR, KHDRBS1, KHDRBS2, KHSRP, KIDINS220, KIF1B, KIF26B, KIFAP3, KISS1, KIT, KITLG, KL, KLB, KLF11, KLF17, KLF2, KLF3, KLF4, KLF5, KLF6, KLF7, KLHL2, KLK1, KLK4, KLK5, KLKB1, KMT2D, KNG1, KRAS, KRIT1, KRT14, KRT17, KRT18, KRT5, KSR1, KSR2, L2HGDH, LAMA1, LAMA4, LAMC1, LAMP2, LAMTOR5, LARP1, LAS1L, LASP1, LATS1, LATS2, LBP, LCAT, LCK, LCN2, LCOR, LDB1, LDLR, LECT2, LEF1, LEFTY2, LEP, LEPR, LETMD1, LGALS1, LGALS3, LGALS8, LIF, LILRB1, LIMA1, LIMS1, LIN7C, LIPE, LLGL1, LLGL2, LMNA, LMNB1, LMO2, LMO4, LONP1, LOXL2, LPA, LPAR1, LPAR2, LPCAT1, LRP1, LRP5, LRP6, LRPAP1, LRPPRC, LRRC26, LRRFIP2, LSM10, LTB4R, LTBP4, LTBR, LUM, LY6E, LY6K, LY96, LYL1, MACROH2A1, MAFF, MAFG, MAFK, MAGEA4, MAGED1, MALSU1, MALT1, MAML1, MAML2, MAML3, MAN2C1, MAOA, MAP2K1, MAP2K2, MAP2K3, MAP2K4, MAP2K5, MAP2K6, MAP2K7, MAP3K1, MAP3K11, MAP3K12, MAP3K13, MAP3K14, MAP3K3, MAP3K5, MAP3K7, MAP3K8, MAP4, MAP4K3, MAPK1, MAPK10, MAPK12, MAPK13, MAPK14, MAPK3, MAPK7, MAPK8, MAPK8IP1, MAPK8IP2, MAPK9, MAPKAPK2, MAPKAPK3, MAPKBP1, MAPT, MARCHF3, MARK2, MAT1A, MAVS, MAX, MAZ, MB, MBD2, MBD3, MBIP, MBNL1, MBNL3, MCAM, MCF2, MCF2L, MCL1, MCOLN1, MDC1, MDGA2, MDK, MDM2, MDM4, MED15, MED16, MEF2A, MEF2C, MEF2D, MEFV, MEIS2, MEMO1, MEN1, MEOX1, MEOX2, MET, METTL1, MEX3A, MFGE8, MGAT1, MIA, MIB2, MICU1, MIF, MIGA2, MITF, MKNK1, MLH1, MLLT11, MLXIPL, MMP1, MMP10, MMP14, MMP2, MMP8, MMP9, MMUT, MNT, MPZ, MRAS, MRGPRX1, MRPL12, MRPL14, MRTFA, MRTFB, MSI1, MSI2, MSN, MSR1, MST1, MST1R, MSTN, MSX2, MT-ND2, MTA1, MTA2, MTBP, MTOR, MUC1, MUC2, MUC4, MUCL1, MVP, MYADM, MYB, MYBL2, MYC, MYCN, MYD88, MYEOV, MYF6, MYL9, MYO1C, MYOC, MYOCD, N4BP1, NAB1, NAB2, NAE1, NAMPT, NANOG, NASP, NBN, NCEH1, NCF1, NCK1, NCOA1, NCOA2, NCOA3, NCOA4, NCOR1, NCOR2, NCSTN, NDN, NDP, NDRG1, NDUFAF3, NDUFS1, NEDD9, NEIL2, NEK4, NEK7, NELFB, NET1, NEU3, NEUROG1, NF1, NFAT5, NFATC2, NFATC3, NFE2L2, NFE2L3, NFIB, NFIC, NFKB1, NFKB2, NFKBIA, NFKBIB, NFKBIE, NFKBIZ, NFU1, NFYA, NFYB, NFYC, NGF, NGFR, NHERF1, NKX2-1, NKX2-3, NKX3-1, NLRC4, NLRC5, NLRP12, NLRP2, NMB, NME1, NOD1, NOD2, NONO, NOS1, NOS2, NOS3, NOSTRIN, NOTCH1, NOTCH2, NOTCH3, NOX1, NOX4, NOX5, NOXO1, NPC1, NPFF, NPM1, NPPA, NPS, NPVF, NR1D1, NR1H3, NR1H4, NR1I2, NR1I3, NR2E1, NR3C1, NR3C2, NR4A1, NR4A2, NR4A3, NR5A2, NRAS, NRF1, NRG1, NRG2, NRIP1, NRP2, NSA2, NSD2, NSUN3, NSUN6, NTRK1, NTRK2, NUBP1, NUDT16L1, NUMB, NUP62, NUPR1, OCLN, OCRL, OGA, OGG1, OGT, OLA1, OLR1, OMG, OPA1, OSCAR, OSM, OSMR, OTUD7B, P2RX4, P2RX7, P2RY1, P2RY2, P4HTM, PACS1, PACS2, PADI2, PAEP, PAF1, PAGR1, PAK1, PAK2, PANX1, PARK7, PARP1, PARP14, PARPBP, PAX1, PAX3, PAX5, PBX1, PBX2, PCBP1, PCBP2, PCBP4, PCDH11Y, PCGF2, PDE3A, PDE4D, PDE6B, PDGFB, PDGFC, PDHA1, PDLIM2, PDPK1, PDPN, PDX1, PEBP1, PECAM1, PELI1, PELI2, PELP1, PENK, PER2, PEX19, PEX2, PF4, PFKP, PFN2, PGAM1, PGF, PGK1, PGLYRP2, PGR, PHB1, PHF8, PHLPP1, PI3, PI4K2A, PIAS2, PIAS3, PIAS4, PIK3CA, PIK3CG, PIK3R1, PIK3R2, PIKFYVE, PIM1, PIN1, PINK1, PITX1, PITX2, PKD1, PKM, PKNOX1, PKNOX2, PLA2G1B, PLA2G2E, PLA2G2F, PLA2G4A, PLA2R1, PLAC1, PLAC8, PLAGL1, PLAGL2, PLAT, PLAU, PLAUR, PLCE1, PLCG1, PLCG2, PLD1, PLG, PLN, PLP1, PLP2, PLPP3, PLSCR1, PLXND1, PML, PMM2, PMS2, PNN, PNPLA8, PNPT1, POLDIP3, POLR2A, POLR2M, POLR3G, POMC, PON2, PORCN, POU2F1, POU2F2, POU4F3, POU5F1, PPARA, PPARD, PPARG, PPARGC1A, PPARGC1B, PPIF, PPM1A, PPM1D, PPP1CA, PPP1R13L, PPP1R14B, PPP1R15A, PPP1R15B, PPP1R1B, PPP2R5A, PPP2R5C, PPP2R5E, PPP3CA, PPP5C, PPRC1, PPY, PRAME, PRDM1, PRDM4, PRDX6, PREX1, PRG3, PRKAA1, PRKAA2, PRKAG3, PRKAR2B, PRKCA, PRKCB, PRKCD, PRKCE, PRKCH, PRKCI, PRKCQ, PRKD1, PRKD2, PRKDC, PRKG1, PRKG2, PRKN, PRL, PRMT1, PRNP, PROC, PROCR, PROK1, PROK2, PRR11, PRRX1, PRSS1, PRSS8, PRTN3, PSAP, PSEN1, PSEN2, PSMB11, PSMC3IP, PSMD10, PSME3, PSPH, PTBP1, PTBP3, PTCD1, PTEN, PTGER1, PTGER4, PTGES, PTGES3, PTGIS, PTGS2, PTH, PTHLH, PTK2, PTK2B, PTOV1, PTP4A1, PTPN1, PTPN11, PTPN22, PTPN3, PTPN6, PTPRB, PTPRE, PTPRF, PTPRJ, PTPRR, PTPRU, PTTG1, PTX3, PYCARD, QKI, RAB11FIP3, RAB1B, RAB27A, RAB5B, RAB7A, RAC1, RAC2, RAC3, RACGAP1, RACK1, RAD51C, RAD9A, RAE1, RAF1, RALA, RAMP3, RANBP10, RANBP2, RANBP9, RAP1A, RAP1GAP, RARA, RARB, RARG, RASA1, RASGRF1, RASSF1, RASSF5, RASSF6, RASSF7, RB1, RB1CC1, RBBP5, RBBP8, RBCK1, RBL1, RBM15, RBM17, RBM27, RBM3, RBM5, RBPJ, RC3H1, RCAN1, RCE1, RDH16, RDH5, RECK, REL, RELA, RELB, REM2, REN, RET, RETN, RETNLB, RETREG1, RFX3, RFX5, RFXANK, RFXAP, RGMB, RGS2, RGS20, RHO, RHOA, RHOB, RHOC, RHOJ, RHOU, RICTOR, RIGI, RING1, RIPK1, RIPK2, RLIM, RNASEH2B, RNASEL, RND2, RND3, RNF111, RNF126, RNF138, RNF152, RNF187, RNF20, RNF31, RNF7, RNMT, ROCK1, ROCK2, RORA, RORC, RPL13A, RPL19, RPL22, RPLP0, RPRD1B, RPS19, RPS6KA4, RPS6KA5, RPS6KB1, RPSA, RSL1D1, RSPO1, RTKN, RTN4, RUNX1, RUNX2, RUNX3, RUVBL1, RXRA, RXRB, RYR2, S100A11, S100A4, S100A6, S100A7, S100A8, S100A9, S100B, S100P, S1PR2, S1PR3, SAA1, SAFB, SAFB2, SALL2, SAMHD1, SAMSN1, SART1, SASH1, SAT1, SATB1, SAV1, SBDS, SCAI, SCARB1, SCD, SCGB1A1, SCML2, SCN7A, SCNN1B, SCYL2, SDC1, SDC2, SDCBP, SDHB, SEL1L, SELENOP, SELENOS, SELP, SELPLG, SEMA5A, SEMA7A, SENP1, SENP2, SENP5, SENP6, SEPTIN5, SEPTIN9, SERPINB4, SERPINB5, SERPINC1, SERPINE1, SERPINE3, SERPINF1, SERTAD1, SETBP1, SETD2, SETX, SF1, SFN, SFRP1, SFRP4, SFTPA1, SFTPC, SGF29, SGMS2, SGPL1, SH2D5, SH3KBP1, SHC1, SHH, SIAH1, SIGIRR, SIN3A, SIN3B, SIRPA, SIRT1, SIRT3, SIRT6, SIX1, SIX3, SIX4, SKP2, SLC12A5, SLC17A6, SLC1A2, SLC22A3, SLC22A5, SLC25A27, SLC25A4, SLC29A1, SLC2A1, SLC30A7, SLC52A1, SLC7A2, SLC9A1, SLC9A3, SLC9A9, SLIT3, SLK, SLPI, SMAD1, SMAD2, SMAD3, SMAD4, SMAD5, SMAD7, SMARCA2, SMARCA4, SMARCA5, SMARCB1, SMARCD1, SMARCD3, SMC3, SMPD1, SMURF2, SNAI1, SNAI2, SNCA, SND1, SNRK, SNRPA1, SNRPB, SNW1, SNX5, SNX9, SOCS1, SOCS3, SOCS6, SOD1, SOD2, SORL1, SOX1, SOX11, SOX17, SOX2, SOX3, SOX4, SOX5, SOX6, SOX7, SOX9, SP1, SP100, SP110, SP2, SP3, SP4, SPDEF, SPHK1, SPI1, SPINT1, SPINT2, SPP1, SPRY2, SPTLC2, SPZ1, SQSTM1, SRA1, SRC, SRD5A1, SREBF1, SREBF2, SRF, SRGAP1, SRPK1, SRRM1, SRSF3, SSC5D, SSRP1, ST13, ST14, ST6GAL1, ST6GALNAC1, STAG2, STAT1, STAT2, STAT3, STAT4, STAT5A, STAT5B, STAT6, STC1, STEAP3, STIM1, STING1, STK11, STK3, STK35, STK38, STK38L, STK40, STXBP4, SUPT16H, SUPT20H, SUPT5H, SUZ12, SYK, SYT7, SYVN1, TAB1, TAC1, TACSTD2, TADA3, TAF4, TAF4B, TAF6, TAF9, TAL1, TANK, TASP1, TAX1BP3, TBK1, TBP, TBX5, TCF4, TCF7, TCF7L2, TCIM, TCL1A, TEAD1, TEAD2, TEAD3, TEAD4, TEK, TERF1, TERF2, TERT, TET1, TET2, TEX10, TEX11, TFAP2A, TFAP2B, TFAP2C, TFAP4, TFE3, TFEB, TFF3, TFPI, TFPI2, TFRC, TGFA, TGFB1, TGFB1I1, TGFB2, TGFB3, TGFBR1, TGFBR2, TGIF1, TGIF2LX, TGM2, TH, THBS1, THBS2, THPO, THRA, THRAP3, THRB, TIAM1, TICAM1, TIFA, TIMP1, TIMP2, TIMP3, TINCR, TIRAP, TLE1, TLL1, TLN2, TLR2, TLR3, TLR4, TLR5, TLR7, TLR9, TMEM9B, TMPRSS4, TNC, TNF, TNFAIP3, TNFRSF18, TNFRSF1A, TNFRSF1B, TNFRSF8, TNFSF10, TNFSF11, TNFSF12, TNFSF13B, TNFSF14, TNIP1, TNPO2, TOB1, TOB2, TOLLIP, TOP1, TOPBP1, TP53, TP53BP2, TP63, TP73, TPI1, TPPP2, TRADD, TRAF2, TRAF3, TRAF3IP2, TRAF4, TRAF6, TRAF7, TRAP1, TREM1, TREX1, TRG, TRIB2, TRIB3, TRIM2, TRIM28, TRIM29, TRIM3, TRIM37, TRNAU1AP, TRPC1, TRPM2, TRPM3, TRPV4, TSC1, TSC2, TSC22D1, TSC22D3, TSG101, TSLP, TSPO, TSPYL2, TWF2, TWIST1, TWIST2, TWNK, TXN, TXN2, TXNIP, TYMP, TYROBP, U2AF2, UACA, UBA1, UBE2E1, UBE2V1, UBE3A, UBR5, UCN, UGCG, ULK4, UPF1, UPF2, UQCC3, URGCP, USP11, USP19, USP29, USP33, USP38, USP42, UXT, VANGL1, VASP, VAV1, VAV2, VCAM1, VCAN, VCP, VDR, VEGFA, VEGFB, VEGFD, VENTX, VGLL4, VHL, VIM, VIP, VLDLR, VPS18, VTN, WBP2, WDR13, WDR77, WFDC1, WFS1, WNK3, WNT1, WNT16, WNT3, WNT3A, WNT5A, WNT5B, WRN, WT1, WTIP, WWTR1, XBP1, XDH, XIAP, XPO1, XPO7, YAP1, YARS2, YBX1, YBX3, YEATS4, YOD1, YWHAQ, YWHAZ, YY1, ZBTB10, ZBTB17, ZBTB33, ZBTB49, ZBTB5, ZBTB7A, ZBTB7C, ZBTB8A, ZC3H12A, ZEB1, ZEB2, ZFP36, ZFPM1, ZFYVE16, ZMIZ2, ZMPSTE24, ZNF106, ZNF148, ZNF184, ZNF197, ZNF217, ZNF224, ZNF322, ZNF382, ZNF451, ZNF580, ZNF710, ZNF750, ZYX
Column: mmc11.xlsx-infected-Upstream_Regulator
Caption: (Table S8) followed by pathway enrichment and identification of upstream regulators (Tables S9 and **S10**)  Table S10. List of significant regulators of gene expression in the superficial conjunctival (versus secretory and ciliated nasal epithelial) cells in the infected, bystander, and mock groups

Genes (1921): AATF, ABCA4, ABCB4, ABCB7, ABCC1, ABCC9, ABCD1, ACE, ACE2, ACKR3, ACO1, ACOX1, ACSL4, ACTA2, ACTN4, ACVR1C, ACVR2A, ACVR2B, ACVRL1, ADA, ADAM10, ADAM12, ADAM17, ADAMTS12, ADAMTS18, ADAMTS7, ADAR, ADCY2, ADCYAP1, ADCYAP1R1, ADGRF5, ADIPOQ, ADM, ADM2, ADORA2A, ADORA2B, ADORA3, ADRA1A, ADRA1B, ADRA1D, ADRB3, ADRM1, AFAP1, AFP, AGER, AGO1, AGR2, AGRP, AGT, AGTR1, AHCTF1, AHNAK, AHR, AHSG, AIMP1, AIRE, AK4, AKAP12, AKIRIN2, AKR1B1, AKT1, AKT2, ALB, ALDH1A2, ALDOA, ALG2, ALKBH7, ALOX12, ALOX15, ALOX5, ALS2, AMBP, AMBRA1, AMH, AMHR2, AMOT, AMOTL1, AMOTL2, ANG, ANGPT1, ANGPT2, ANKS1A, ANKS6, ANLN, ANO1, ANPEP, ANTXR2, ANXA1, ANXA2, ANXA4, ANXA5, APBB1, APC, APEX1, APOA1, APOC3, APOE, APOL1, APOM, APP, AQP1, AQP5, AR, ARAF, AREG, ARF6, ARG2, ARHGAP1, ARHGAP31, ARHGAP5, ARHGDIA, ARHGEF1, ARHGEF17, ARHGEF25, ARID1A, ARMC10, ARNT, ARRB1, ARRB2, ASB9, ASCC1, ASCL2, ATAD3A, ATE1, ATF1, ATF2, ATF3, ATF4, ATF5, ATF6, ATF7, ATF7IP, ATG16L1, ATG7, ATM, ATP2B2, ATP5F1A, ATP5IF1, ATXN3, AVP, AXIN1, AZGP1, B3GALT1, B4GALNT1, BACH1, BACH2, BAG1, BAG3, BAK1, BANF1, BANP, BAP1, BATF2, BAX, BCAP31, BCAR1, BCAR3, BCL2, BCL2L1, BCL3, BCL6, BCOR, BDKRB1, BDNF, BGN, BHLHE40, BIRC2, BIRC3, BLVRA, BMAL1, BMI1, BMP10, BMP2, BMP4, BMP6, BMP7, BMPR1B, BMPR2, BORCS8-MEF2B, BPI, BPIFA1, BPIFB1, BRAF, BRCA1, BRD2, BRD4, BRD7, BSCL2, BSG, BTG2, BTK, BTNL2, BTRC, BUB3, C1QA, C1QBP, C1QL1, C1QTNF1, C3, C5, C5AR1, C5AR2, C6, C7, C9, CA9, CABLES1, CALCA, CALCB, CALCOCO1, CALCR, CALR, CAMK2B, CAMK2G, CAMK4, CAMP, CAPN3, CARD14, CARM1, CASP8, CASR, CAT, CAV1, CAV3, CAVIN1, CBL, CBX2, CBX5, CBX7, CBX8, CCAR1, CCDC22, CCDC62, CCK, CCKAR, CCL11, CCL15, CCL2, CCL22, CCL3, CCL5, CCL7, CCN1, CCN2, CCN3, CCN5, CCND1, CCND3, CCNI, CCNT1, CCR2, CCR4, CCR5, CD14, CD160, CD163, CD24, CD244, CD28, CD300C, CD36, CD38, CD4, CD40, CD40LG, CD44, CDC37, CDC42, CDCA2, CDH1, CDH11, CDH13, CDK1, CDK19, CDK2, CDK20, CDK5, CDK5R1, CDK6, CDK7, CDK8, CDK9, CDKN1A, CDKN1B, CDKN2A, CDKN2C, CDT1, CDX1, CDX2, CEACAM1, CEBPA, CEBPB, CEBPD, CEBPE, CEBPG, CELA2A, CELF1, CERK, CERS2, CERS6, CFD, CFI, CFL1, CFLAR, CFTR, CGA, CGAS, CHADL, CHD1, CHD4, CHGA, CHI3L1, CHRM1, CHRM2, CHRM3, CHRNA7, CHUK, CIC, CIITA, CINP, CIP2A, CIRBP, CITED2, CITED4, CKAP4, CLCA2, CLCN7, CLDN2, CLDN6, CLDN7, CLEC10A, CLEC11A, CLEC4E, CLEC7A, CLK1, CLK4, CLTC, CLU, CNOT6, CNOT6L, CNOT7, CNR2, CNTF, COCH, COL18A1, COL3A1, COL5A1, COMMD1, COMMD3-BMI1, COP1, COPA, COPS5, COPS8, COX6A2, CRABP1, CRBN, CREB1, CREBBP, CREM, CRH, CRP, CSF1, CSF1R, CSF2, CSF2RA, CSF3, CSNK1A1, CSNK2A1, CSRP3, CST3, CTBP1, CTH, CTNNAL1, CTNNB1, CTNNBIP1, CTR9, CTSB, CTSG, CTSS, CUL3, CUL4B, CUL9, CUX1, CX3CL1, CX3CR1, CXADR, CXCL12, CXCL16, CXCL2, CXCL3, CXCL8, CXCR1, CXCR2, CXCR4, CXXC1, CXXC4, CYBA, CYBB, CYP19A1, CYP1A1, CYP1B1, CYP2C9, CYP2J2, CYP4A11, CYSLTR1, CYSLTR2, DAB2, DAB2IP, DACH1, DAP3, DBH, DCAF1, DCN, DDB1, DDB2, DDIT3, DDR2, DDX17, DDX25, DDX3X, DDX5, DEK, DEPTOR, DES, DGCR8, DGKA, DGKE, DGKZ, DHCR24, DHX8, DHX9, DIABLO, DIAPH1, DICER1, DIO2, DIRAS3, DIS3L2, DKK1, DLC1, DLK1, DLX3, DMTF1, DNAAF6, DNAH5, DNAJB4, DNAJC24, DNASE1L3, DNASE2, DNMT3A, DOCK1, DOT1L, DPH1, DPH2, DPP3, DPP4, DPY30, DRAP1, DRD1, DRD2, DUOX1, DUSP1, DUSP5, DYNLL1, DYRK1B, DYSF, E2F1, E2F3, E2F5, EBF4, EBI3, ECM1, ECSIT, ECT2, EDN1, EDN3, EDNRA, EDNRB, EFNA1, EFNA2, EFNA3, EFNA4, EFNA5, EGF, EGFL7, EGFR, EGLN1, EGLN2, EGLN3, EGR1, EHD1, EHF, EHMT1, EID2, EIF2A, EIF2AK2, EIF2AK3, EIF3E, EIF3M, EIF4E, EIF4EBP1, EIF4EBP2, EIF4G2, EIF5A, ELANE, ELAVL1, ELF3, ELF4, ELF5, ELK1, ELK3, ELK4, ELL, ELL2, ELOVL2, ELSPBP1, ENG, ENTPD1, EOMES, EP300, EP400, EPAS1, EPCAM, EPGN, EPHB1, EPHX2, EPO, EPSTI1, ERBB2, ERBB3, ERBB4, ERBIN, ERC1, ERFE, ERG, ERN1, ERN2, ERO1A, ERVW-1, ESR1, ESR2, ESRP1, ESRRA, ESRRG, ETS1, ETS2, ETV4, ETV5, EVX2, EXOC3L1, EXT1, EZH2, F10, F2, F2R, F2RL1, F2RL3, F3, F7, FA2H, FAAH, FABP5, FADD, FAM177A1, FAM3B, FANCA, FANCC, FANCD2, FANCE, FANCL, FANK1, FARP2, FAS, FASLG, FASN, FBXL5, FBXO25, FBXO32, FBXO42, FBXW7, FCGR1A, FCGR2A, FCN1, FERD3L, FEV, FGF1, FGF10, FGF14, FGF19, FGF2, FGF3, FGF7, FGF8, FGFR1, FGFR3, FGFR4, FH, FKBP1A, FKBP5, FKBP8, FKBPL, FLCN, FLI1, FLOT1, FLT1, FN1, FOLR1, FOS, FOSB, FOSL1, FOSL2, FOXA1, FOXA2, FOXC1, FOXC2, FOXD3, FOXF1, FOXF2, FOXJ1, FOXL2, FOXM1, FOXO1, FOXO3, FOXO4, FOXP1, FOXP2, FRMD6, FTL, FTO, FUS, FXYD1, FZD8, FZD9, GAB2, GABARAP, GABARAPL1, GABARAPL2, GADD45A, GADD45G, GALNT6, GAPDH, GAS2L3, GAST, GATA2, GATA3, GATA4, GATA6, GATAD2A, GCG, GCLC, GCLM, GDF11, GDF15, GDF2, GDF9, GDNF, GH1, GH2, GIP, GJA1, GKN1, GLI1, GLI2, GLIS1, GLIS2, GLRX, GLS, GMNN, GNA12, GNA13, GNA14, GNA15, GNAQ, GNAS, GNB1, GNB2, GNL1, GNL3, GNRH1, GNRH2, GPBAR1, GPD1L, GPER1, GPHA2, GPHB5, GPI, GPS2, GPX1, GRB10, GRB2, GRK2, GRM5, GRN, GRP, GSK3B, GSN, GSTO1, GTF2I, GTPBP4, GUCA2B, GUSB, H2AX, HABP2, HACE1, HAND2, HASPIN, HAVCR1, HAVCR2, HBB, HBEGF, HBP1, HCRT, HDAC1, HDAC2, HDAC3, HDAC4, HDAC5, HDAC6, HDAC7, HDAC9, HEXIM1, HFE, HGF, HIC1, HIF1A, HIF1AN, HIF3A, HIPK1, HIPK2, HIVEP3, HJV, HLX, HMGA1, HMGB1, HMGB2, HMGCR, HMGN1, HMGXB4, HMMR, HMOX1, HNF1B, HNF4A, HNRNPA2B1, HNRNPK, HOXA10, HOXA13, HOXA2, HOXA4, HOXA5, HOXA9, HOXB13, HOXB7, HOXD10, HOXD3, HPGD, HPSE, HRAS, HRG, HRH3, HSD11B1, HSP90AB1, HSP90B1, HSPA9, HSPB1, HSPB2, HSPB3, HSPB6, HSPB8, HSPD1, HSPG2, HTATIP2, HTT, HUWE1, HYDIN, ICAM1, ID1, ID2, ID3, ID4, IDH1, IDH2, IFI16, IFIH1, IFNA2, IFNAR1, IFNAR2, IFNB1, IFNG, IFNGR1, IFNL1, IFNLR1, IGBP1, IGF1, IGF1R, IGF2, IGFBP1, IGFBP2, IGFBP7, IKBIP, IKBKB, IKBKE, IKBKG, IKZF1, IKZF3, IL10, IL10RA, IL10RB, IL11, IL11RA, IL12B, IL13, IL15, IL17A, IL17C, IL17F, IL17RA, IL17RD, IL18, IL18RAP, IL1A, IL1B, IL1R1, IL1R2, IL1RAP, IL1RN, IL2, IL20RA, IL22, IL22RA1, IL24, IL26, IL27, IL3, IL32, IL33, IL36A, IL36B, IL36G, IL36R, IL37, IL4, IL4I1, IL5, IL6, IL6R, IL7, ILF2, ILF3, ILK, ING1, ING3, ING4, INHA, INS, INSIG1, INSR, INTS11, IPMK, IQGAP1, IRAK2, IRAK3, IRAK4, IREB2, IRF1, IRF2, IRF2BP1, IRF3, IRF4, IRF5, IRF6, IRF8, IRF9, IRS1, IRS2, IRX5, ISCU, ISLR, ITGA1, ITGA3, ITGA5, ITGAV, ITGB1, ITGB2, ITGB8, ITK, ITSN1, ITSN2, JADE1, JAG1, JAG2, JAK1, JAK2, JMJD1C, JMJD6, JUN, JUNB, JUND, KAT2A, KAT2B, KAT5, KAT6A, KCNIP3, KCNJ10, KCNJ12, KCTD10, KDM1A, KDM2B, KDM3A, KDM3B, KDM4D, KDM5B, KDM8, KDR, KEAP1, KHSRP, KIDINS220, KIF26B, KIFAP3, KISS1, KITLG, KL, KLB, KLF12, KLF17, KLF2, KLF3, KLF4, KLF5, KLF6, KLF7, KLHL2, KLHL21, KLK1, KLK4, KLK5, KLKB1, KMT2D, KNG1, KRAS, KRIT1, KRT14, KRT17, KRT18, KRT5, KSR1, KSR2, L2HGDH, LAMA4, LAMP2, LAMTOR5, LARP1, LAS1L, LATS1, LATS2, LBP, LCK, LCN2, LCOR, LDLR, LECT2, LEF1, LEO1, LEP, LEPR, LETMD1, LGALS1, LGALS3, LGALS8, LIF, LILRB1, LIMA1, LIPE, LLGL2, LMNA, LMO4, LONP1, LOXL2, LPA, LPAR1, LPAR2, LPIN1, LRP1, LRP5, LRP6, LRPAP1, LRPPRC, LRRC26, LTBR, LUM, LY6E, LY96, LYL1, MACROD1, MACROH2A1, MAFF, MAFG, MAFK, MAGED1, MAGT1, MALSU1, MALT1, MAML1, MAOA, MAP1B, MAP2K1, MAP2K2, MAP2K3, MAP2K4, MAP2K5, MAP2K6, MAP2K7, MAP3K1, MAP3K11, MAP3K12, MAP3K13, MAP3K14, MAP3K3, MAP3K5, MAP3K7, MAP3K8, MAPK1, MAPK10, MAPK12, MAPK13, MAPK14, MAPK3, MAPK7, MAPK8, MAPK8IP1, MAPK9, MAPKAPK2, MAPKAPK3, MAPKBP1, MAPT, MARCHF3, MASTL, MAT1A, MAVS, MAX, MAZ, MB, MBD2, MBIP, MBNL1, MBTD1, MCAM, MCF2, MCL1, MDGA2, MDM2, MDM4, MECP2, MED1, MED14, MED15, MED16, MEF2C, MEF2D, MEFV, MEMO1, MEN1, MEOX1, MEOX2, MET, METTL1, METTL3, MEX3A, MFAP4, MIF, MIGA2, MITF, MKNK1, MLXIPL, MMP1, MMP10, MMP11, MMP12, MMP2, MMP8, MMP9, MNT, MPZ, MRAS, MRPL12, MRPL14, MRTFA, MRTFB, MSI2, MSN, MSR1, MST1, MST1R, MSTN, MT-ND2, MTA1, MTA2, MTA3, MTBP, MTOR, MTTP, MUC1, MUC2, MUC4, MUCL1, MVP, MYADM, MYB, MYBL2, MYC, MYCL, MYCN, MYD88, MYEOV, MYF6, MYL9, MYOC, MYOCD, N4BP1, NAB1, NAB2, NAE1, NAMPT, NANOG, NASP, NCF1, NCK1, NCOA1, NCOA2, NCOA3, NCOA4, NCOR1, NCOR2, NCSTN, NDN, NDP, NDRG1, NDUFAF3, NEDD9, NEIL2, NELFB, NET1, NEU3, NEUROG1, NF1, NFAT5, NFATC2, NFATC3, NFATC4, NFE2L2, NFE2L3, NFIB, NFIC, NFIX, NFKB1, NFKB2, NFKBIA, NFKBIB, NFKBIE, NFKBIZ, NFYA, NFYC, NGF, NGFR, NHERF1, NKRF, NKX2-1, NKX2-3, NKX3-1, NLRC4, NLRP12, NMB, NME1, NOD1, NOD2, NODAL, NOS1, NOS2, NOS3, NOTCH1, NOTCH3, NOX1, NOX4, NOX5, NPAT, NPC1, NPM1, NPPA, NPVF, NQO1, NQO2, NR1D1, NR1H3, NR1H4, NR1I2, NR1I3, NR2C2, NR2E1, NR2F1, NR2F6, NR3C1, NR3C2, NR4A1, NR4A2, NR4A3, NR5A2, NRAS, NRF1, NRG1, NRG2, NRIP1, NSD2, NSUN3, NSUN6, NTF3, NTRK1, NTRK2, NTS, NUMB, NUP62, OCRL, OGA, OGG1, OGT, OLA1, OLR1, OPA1, OSCAR, OSM, OSMR, OTUD7B, P2RX4, P2RX7, P2RY1, P2RY2, P4HTM, PADI2, PAF1, PAGR1, PAK1, PAK2, PARK7, PARP1, PARP14, PARPBP, PAX1, PAX3, PAX5, PAXIP1, PBRM1, PBX1, PBX2, PCBP2, PCDH11Y, PCGF2, PCSK9, PDE1C, PDE3A, PDE4B, PDE6B, PDGFA, PDGFB, PDGFC, PDLIM2, PDPK1, PDX1, PEBP1, PELI1, PELI2, PELP1, PENK, PEX19, PF4, PFKFB3, PFKP, PGF, PGLYRP2, PGR, PHB1, PHF20L1, PHF8, PHLPP1, PI3, PIAS2, PIK3CA, PIK3R1, PIK3R2, PIM1, PIN1, PINK1, PITX1, PITX2, PIWIL2, PKD1, PKD2, PKM, PKNOX1, PKNOX2, PLA2G1B, PLA2G2A, PLA2G2E, PLA2G4A, PLA2R1, PLAC1, PLAC8, PLAG1, PLAGL1, PLAGL2, PLAT, PLAU, PLAUR, PLCE1, PLCG1, PLCG2, PLG, PLN, PLP2, PLSCR1, PLXND1, PML, PMM2, PMS2, PNN, PNPLA8, POLDIP3, POLG, POLR2A, POLR2M, POLR3G, POMC, POU2F1, POU2F2, POU2F3, POU5F1, PPARA, PPARD, PPARG, PPARGC1A, PPARGC1B, PPM1A, PPM1D, PPP1CA, PPP1R14B, PPP1R15A, PPP2CA, PPP2R5E, PPP3CA, PPP5C, PPRC1, PPY, PRAME, PRDM1, PRDM4, PRDX4, PRDX6, PREX1, PRG3, PRKAA1, PRKAA2, PRKAB1, PRKAG3, PRKAR2B, PRKCA, PRKCB, PRKCD, PRKCE, PRKCH, PRKCI, PRKCQ, PRKCZ, PRKD1, PRKD2, PRKDC, PRKG1, PRKG2, PRKN, PRL, PRLR, PRMT1, PRMT5, PRNP, PROC, PROCR, PROK1, PROK2, PRRX1, PRTN3, PSAP, PSEN1, PSEN2, PSMA1, PSMB11, PSMC3IP, PSMD10, PTCD1, PTEN, PTGER1, PTGER2, PTGER4, PTGES, PTGES3, PTGFR, PTGIS, PTGR2, PTGS1, PTGS2, PTH, PTHLH, PTK2, PTK2B, PTOV1, PTP4A1, PTPN1, PTPN11, PTPN2, PTPN22, PTPN3, PTPN6, PTPRE, PTPRJ, PTPRR, PTPRU, PTTG1, PTX3, PYCARD, QKI, RAB11FIP3, RAB5B, RAB7A, RAC1, RAC2, RACGAP1, RACK1, RAD51C, RAD9A, RAE1, RAF1, RANBP9, RAP1A, RAP1GAP, RARA, RARB, RARG, RASA1, RASGRF1, RASSF1, RASSF5, RASSF6, RASSF7, RB1, RB1CC1, RBBP5, RBBP8, RBCK1, RBL1, RBM5, RBPJ, RC3H1, RCAN1, RDH5, RECK, REL, RELA, RELB, REM2, REN, RET, RETN, RFX3, RGMB, RGS2, RHO, RHOA, RHOB, RHOU, RICTOR, RIGI, RING1, RIPK1, RIPK2, RLIM, RNASEH2B, RND2, RND3, RNF111, RNF138, RNF152, RNF187, RNF20, RNF31, RNF7, ROCK1, ROCK2, ROR1, RORA, RORC, RPL13A, RPL22, RPLP0, RPN2, RPS19, RPS3, RPS6KA4, RPS6KA5, RPS6KB1, RPSA, RSL1D1, RTKN, RTN4, RUNX1, RUNX2, RUNX3, RUVBL1, RXRA, RXRB, RXRG, S100A11, S100A4, S100A6, S100A7, S100A8, S100A9, S100B, S100P, S1PR2, S1PR3, SAA1, SAFB, SAFB2, SAMHD1, SART1, SAT1, SATB1, SAV1, SBDS, SCARB1, SCD, SCGB1A1, SCML2, SCN7A, SCNN1B, SDC1, SDC2, SDCBP, SEL1L, SELENOS, SELP, SELPLG, SEMA7A, SENP1, SENP6, SEPTIN5, SEPTIN9, SERPINA1, SERPINB4, SERPINB5, SERPINC1, SERPINE1, SERPINE3, SERPINF1, SERTAD1, SETD2, SETD7, SETX, SF1, SFN, SFRP1, SFRP4, SFTPA1, SFTPC, SGK1, SGPP2, SH2D5, SH3KBP1, SHC1, SHCBP1, SIAH1, SIGIRR, SIM2, SIN3A, SIRT1, SIRT3, SIRT6, SIX3, SIX4, SKP2, SLC12A5, SLC17A6, SLC1A2, SLC22A3, SLC22A5, SLC25A4, SLC29A1, SLC2A1, SLC2A3, SLC30A7, SLC7A2, SLC9A1, SLC9A3, SLPI, SMAD1, SMAD2, SMAD3, SMAD4, SMAD7, SMARCA4, SMARCA5, SMARCB1, SMARCC1, SMARCD1, SMPD1, SMURF2, SNAI1, SNAI2, SNCA, SND1, SNW1, SNX5, SNX9, SOCS1, SOCS3, SOCS6, SOD1, SORL1, SOX1, SOX11, SOX2, SOX3, SOX4, SOX5, SOX6, SOX7, SOX9, SP1, SP100, SP110, SP2, SP3, SP4, SPAG6, SPDEF, SPHK1, SPI1, SPINT2, SPP1, SPRY2, SPZ1, SQSTM1, SRA1, SRC, SREBF1, SREBF2, SRF, SRP54, SRPK1, SRSF3, SS18, SSC5D, SSRP1, ST13, ST14, ST6GAL1, ST8SIA1, STAMBPL1, STAT1, STAT2, STAT3, STAT4, STAT5A, STAT5B, STAT6, STC1, STEAP3, STIM1, STING1, STK11, STK3, STK35, STK38, STK40, STOX1, STS, SUB1, SUPT16H, SUPT20H, SUPT5H, SUZ12, SYVN1, TAB1, TAC1, TACSTD2, TADA3, TAF4, TAF4B, TAF6, TAF9, TAL1, TANK, TAOK2, TASP1, TAX1BP3, TBK1, TBP, TBX20, TBX5, TCF12, TCF3, TCF4, TCF7, TCF7L2, TCHH, TCIM, TCL1A, TEAD1, TEAD2, TEAD3, TEAD4, TEK, TERF1, TERF2, TERF2IP, TERT, TET1, TET2, TEX11, TF, TFAP2A, TFAP2B, TFAP2C, TFAP4, TFE3, TFEB, TFPI, TFPI2, TFR2, TFRC, TG, TGFA, TGFB1, TGFB1I1, TGFB2, TGFB3, TGFBR1, TGFBR2, TGIF1, TGIF2LX, TGM2, THBS1, THBS2, THPO, THRA, THRB, TIAM1, TICAM1, TIFA, TIMP1, TIMP3, TIRAP, TLE1, TLL1, TLR2, TLR3, TLR4, TLR5, TLR7, TLR9, TMC6, TMC8, TMEM184A, TNC, TNF, TNFAIP3, TNFAIP6, TNFRSF18, TNFRSF1A, TNFRSF1B, TNFRSF8, TNFSF10, TNFSF11, TNFSF12, TNFSF13B, TNFSF14, TNIP1, TNPO2, TOB1, TOB2, TOLLIP, TOP1, TOPBP1, TP53, TP63, TP73, TPPP2, TRADD, TRAF2, TRAF3, TRAF3IP2, TRAF6, TRAF7, TREM1, TREM2, TREX1, TRG, TRH, TRIB2, TRIB3, TRIM14, TRIM2, TRIM3, TRIM37, TRNAU1AP, TRPC1, TRPM2, TRPM3, TRPM8, TRPV4, TSC1, TSC2, TSC22D1, TSC22D3, TSG101, TSLP, TSPO, TUNAR, TWIST1, TWIST2, TWNK, TXN, TXN2, TXNIP, TYMP, U2AF2, UBB, UBE2E1, UBE2I, UBE3A, UBR5, UCN, UGCG, ULK4, UPF1, UQCC3, URGCP, USP11, USP19, USP2, USP29, USP33, USP38, UXT, VASP, VAV1, VAV2, VCAN, VCP, VDR, VEGFA, VEGFB, VEGFD, VENTX, VHL, VIM, VIP, VIPR1, VLDLR, VPS18, VTN, WBP2, WDR77, WFDC1, WFS1, WNK3, WNT1, WNT3A, WNT5A, WNT5B, WRN, WT1, WWTR1, XBP1, XDH, XIAP, XPO1, XPO7, YAP1, YARS1, YARS2, YBX1, YBX3, YEATS4, YOD1, YWHAB, YWHAZ, YY1, ZBED1, ZBTB1, ZBTB17, ZBTB33, ZBTB5, ZBTB7A, ZBTB7C, ZBTB8A, ZC3H12A, ZEB1, ZEB2, ZFP36, ZFPM1, ZIC1, ZMIZ2, ZMPSTE24, ZNF106, ZNF148, ZNF184, ZNF202, ZNF281, ZNF382, ZNF451, ZNF580, ZNF581, ZNF710, ZNF740, ZNF750, ZYX
Column: mmc11.xlsx-bystander-Upstream_Regulator

Paper: PMC9222349 (part 3 of 7)
